Gene lists read by software from the paper's tables and supplementary files (Rummagene). Names were converted to human gene symbols, whatever the organism studied; row order is not kept.

Genes (18): KIT, BCR, PDGFRB, PICALM, GATA2, RUNX1, NSD1, JAK3, PTPN11, NPM1, FNBP1, RPL22, JAK2, TRIP11, MECOM, CREBBP, FLT3, EP300
Column: amia-s2009-67.nxml--Genes
Caption: **Table 1**  AML mutation genes in subnetworksJAK3*KITEVI1CREBBPEP300BCRFLT3**NSD1PTPN11JAK2PDGFRBNPM1RUNX1GATA2PICALMFNBP1RPL22TRIP11

Paper: PMC3041561
